Gene lists read by software from the paper's tables and supplementary files (Rummagene). Names were converted to human gene symbols, whatever the organism studied; row order is not kept.

Genes (44): LFNG, APH1A, PTCRA, DLL3, KAT2B, NOTCH1, HDAC2, SNW1, DLL4, NOTCH4, CIRSR, HEY1, PSEN2, CTBP1, NUMB, NOTCH3, KAT2A, HES1, NUMBL, JAG1, MAML3, HDAC1, NCSTN, RBPJ, MAML1, DTX1, CREBBP, MFNG, DVL2, DLL1, DVL1, RBPJL, DTX2, NCOR2, EP300, DVL3, MAML2, DTX3, ADAM17, JAG2, CTBP2, PSEN1, DTX3L, NOTCH2
Column: oncotarget-08-15349-s005.xlsx-44_NOTCH_genes-Unnamed_1
Caption: expression (n = 22) and compared the expression of NOTCH genes in each group (**Supplementary Table 4**)

Genes (15): ATP2A3, CYP1B1, MAP4K1, LTO1, CD79B, TNFRSF13C, GRAP, PDE5A, BANK1, ATP8A1, VAV1, DTX1, BIN2, INA, FZD3
Column: oncotarget-08-15349.nxml--Gene
Caption: methylation if often associates with decreased gene expression and can result in epigenetic silencing [**1**]  Fifteen candidate genes with negative expression-methylation correlationATP2A3ATP8A1BANK1BIN2CD79BCYP1B1DTX1FZD3GRAPINAMAP4K1ORAOV1PDE5ATNFRSF13CVAV1

Genes (10): GAA, RCOR1, HEY1, HES1, GATA4, CFD, GATA6, DTX1, NEUROG3, CDKN1B
Column: oncotarget-08-15349-s006.xlsx-NOTCHdownstream-Unnamed_1
Caption: to high DTX1 expression (p-values of 7 × 10−7 and 6 × 10−10, respectively; **Supplementary Table 5**)

Genes (76): IL24, IRAG2, SIT1, RASSF9, BANK1, SYCP2, CXCR5, BIN2, ACTC1, SERPINA9, CALB1, KRT1, ZNF382, PADI1, GRAP, WDFY4, CD79B, P2RY10, STATH, CD19, ATP8A1, CRISP3, SPINK6, PLCG2, CYP1B1, RUBCNL, PDE5A, GAPT, KRT78, VNN2, AMIGO2, SLCO1B3, SFRP4, AMTN, MCOLN2, OGN, MSMB, CD22, BTK, PARP15, LTO1, NTS, CCDC190, MAGEA4, SPIB, NRCAM, TMPRSS11B, ARHGAP25, VAV1, FERMT3, TLR10, STAR, PAX5, CD69, XRCC2, INA, KLRB1, LY86, ATP2A3, CD180, P2RX5, SASH3, TNFRSF13C, MAP4K1, DTX1, FZD3, CR2, TREM1, CD274, DSC1, FCRL3, CD72, RGS13, SCIN, ARHGAP15, GCSAM
Column: oncotarget-08-15349-s003.xlsx-76genes-Unnamed_2
Caption: relative signal intensity, 76 of the top ranking candidates were chosen for further analysis (**Supplementary Table 2**)

Paper: PMC5362490
